Source: Rummagene, which extracts columns of genes from supplementary tables. Genes are given as human symbols even where the study used another organism, and not in the table's order.

Genes (243): FGF13 MDM4 PCDH12 TNFRSF1B SOAT1 FRS2 RASGRP3 JAG1 MYLK3 PDE6G MYO7B CD74 MYO19 BTK DBH VAV1 SMARCE1 CD22 MYO9B CCND3 BMP7 PIAS1 GRIK2 PSMA7 RGS19 FAT3 GMDS ARF1 MVD IL12RB2 CXCR6 ALDH8A1 APAF1 GRB2 TLR10 KCNJ5 NFATC2 UBE3C ITGAX IL11 NUMB MYO1B SYT11 RND1 CHRFAM7A JDP2 IRF7 OPRL1 CSNK1G1 RGS1 ITGB2 ITPR2 DUSP2 CD79B IL4I1 DCHS2 SLC6A8 HMGB1 KLC4 WASL MAP3K14 RASGRP1 UCHL1 SQLE GPR37L1 STAT5A CXCR3 ADRA2A ARHGAP26 ITGAM SMARCA2 RNASE6 LCP2 BCAR1 PCDHB13 GNGT2 DVL3 TLR7 SLIT1 CCR9 CCR1 ARF6 PLA2G4C CD3E MYO1D EP300 SEMA4D EPB41L1 FDX1 UPB1 FER LTB PLA1A ELMO2 UCKL1 CBL GALT HLA-DQA1 STAT4 ALOX5AP PLCB4 NRP1 CD28 CD247 ZMAT3 DVL2 IL2RB SMAD6 MYO1F SMARCC2 CISH NFYC CCR6 NR2C2 SEPTIN1 ARR3 CCR2 STX1B ASNS MAP3K2 ARRB1 PPP3CC PAPSS1 BCL2L2-PABPN1 HLA-DRA IL10RA ADAM9 ARRB2 ITGAD SPCS2 SOS2 INSR CXCR2 ALOX15 ZEB1 RAC2 TRPC4 RFC1 TCF4 PACSIN1 NEURL1 PCDHA5 GUK1 DOK3 GAB3 LPXN SPI1 PCDHA7 ADGRB1 PFKL ARHGAP9 FPR3 VTI1B MYH7B FYN KAT6B PTPRC LAT GRM8 HCK PTPN6 WWP2 PPARD LIPA BCL2 SOS1 LRP6 ARID1B CD3G MAP4K1 ADRA1A SOAT2 GRIN2D CCR4 MAP3K3 NF1 SMARCB1 CD38 EVL CAPN5 F2R GABPA MYO15A DUT SSTR3 TYK2 CAMK2A IRAK4 PIK3CD TCF7L2 PCDHA4 CDH6 PCDHGB4 MMP25 ITGAE RIPK1 GUCY1A2 GABBR1 ADSL RGS13 CXCL1 CACNB1 WAS PCDHGA8 HLA-DPA1 GRK6 SEPTIN4 RHOC NOS2 DNAH1 PIK3R6 CD3D ZAP70 PTK2B FGR PCDHA3 ADAT2 MYO5A CD79A ENO2 MYO1G CCM2 SMARCA5 HSPA6 ADORA2A ROCK1 PRKCD PCDHB7 SYTL3 PCDHGA10 HTT UBE2E1 LIPE PREX1 DRD1 HSD17B2 PCDHB14 SNAP25 CXCR1 STX7 ARFGAP1 SLC1A3 CCND2
Column: 12859_2020_3690_MOESM1_ESM.docx-0-Gemcitabine_Panther_Gene_List
Caption: using PANTHER [25]. We analyzed the genes within each of the clara gene modules (S**1**)  Additional file 1: Figure S1. Dimension reduction of genes. Figure S2. Survival data as a predictor of drug response. Table S1. Genes selected by random forest variable importance. Table S2. Top 20 PANTHER pathways in models by gene percent. Table S3. Accuracy by cancer type. Supplementary Methods Data pre-processing, gene standardization and gene selection

Paper: PMC7526215
